Paper: PMC5257030
Source: Rummagene, which extracts columns of genes from supplementary tables. Genes are given as human symbols even where the study used another organism, and not in the table's order.

Column: main.nxml--Categories
Caption: of CdS QDs. Genes are grouped according to their involvement in relevant cellular processes. **Table 5**  Gene subjected to transcription profiling by qRT-PCR (SYBR® Green). Values in bold face are statistically significant at p<0.5. Official full name and function derive from UniProt Knowledgebase (UniProtKB) (accessed in July 2016, www.uniprot.org)7 µg mL−1AIFM2Caspase 7Death-associated protein kinase 1FAS-associated death domain proteinMitogen-activated protein kinase kinase kinase 5PYCARDBADBCL2APAF1BAK1BIDCASP8CASP9AOX1COX4I1CatalaseCytoglobinDelta(24)-sterol reductaseDual specificity phosphatase 1Forkhead box protein O1Forkhead box protein O3Glutathione peroxidase 1Phospholipid hydroperoxide glutathione peroxidase, mitochondrialHypoxia inducible factor 1-alphaMSRAOXSR1PRDX1PRDX2PRDX3PRDX5PRDX6PTGS1GBP2STK25GSRGSTZ1GCLCGSSLONP1MPV17NOS2OXR1SOD1SOD2TXNTXNRD2UCP2ATG12Autophagy-related protein 13Beclin 1-associated autophagy-related key regulatorUbiquitin-like modifier-activating enzyme ATG7GABARAPMAP1LC3AMTOR
Genes (15): ATG13, ATG14, ATG7, CASP7, CAT, CYGB, DAPK1, DHCR24, DUSP1, FADD, FOXO1, FOXO3, GPX4, HIF1A, MAP3K5

Column: main.nxml--Symbol
Genes (38): AIFM2, AOX1, APAF1, ATG12, BAD, BAK1, BCL2, BID, CASP8, CASP9, COX4I1, GABARAP, GBP2, GCLC, GSR, GSS, GSTZ1, LONP1, MAP1LC3A, MPV17, MSRA, MTOR, NOS2, OXR1, OXSR1, PRDX1, PRDX2, PRDX3, PRDX5, PRDX6, PTGS1, PYCARD, SOD1, SOD2, STK25, TXN, TXNRD2, UCP2
